Gene lists read by software from the paper's tables and supplementary files (Rummagene). Names were converted to human gene symbols, whatever the organism studied; row order is not kept.

Genes (20): VCAN, CDH5, VIM, MCTP1, TBL1X, COL8A1, RSAD2, TLN2, RTN1, TFF2, GFPT2, SGPP2, BCL11B, TMEM92, SPINK5, LRIG1, GPR37, PCDHA13, SUSD2, COBL
Column: v1.xml-Table_2-Unnamed_3

Paper: PMC3859243
